Paper: PMC8537942
Gene lists read by software from the paper's tables and supplementary files (Rummagene). Names were converted to human gene symbols, whatever the organism studied; row order is not kept.

Column: pharmaceutics-13-01652.nxml--Nanoemulsion_with_TA; pharmaceutics-13-01652.nxml--TA-Nanoemulsions
Caption: candidiasis [40]. The MIC values of the nanoemulsions against Candida albicans are shown in **Table 5**  Minimum inhibitory concentration (MIC) of triamcinolone acetonide-loaded nanoemulsions determined against Candida albicansF1F2F3F4F5F6F7F8F9
Genes (7): ATP5PF, F2, F3, F5, F7, F8, F9
